Paper: PMC13643330
Gene lists read by software from the paper's tables and supplementary files (Rummagene). Names were converted to human gene symbols, whatever the organism studied; row order is not kept.

Column: pnas.2615939123.sd01.xlsx-Sup_Score_weights-Human
Genes (96): PTN APOC1 TXNDC17 CALD1 PPP1R1B ZPBP CNTNAP4 STC1 UNC5B COXFA4L3 MT-ND4L FTL RELN PRKAR2B FEZ1 PRR15 DACH1 BTG2 REEP6 CCND1 CHCHD10 HLA-B WNT6 AP1S2 WIPF3 SORD DST MT-ND6 TOX3 KLHL4 RPS26 H1-0 TAC1 S100A6 SAT2 PLAAT3 FGFR1 TM7SF2 MTCP1 PRDX1 PDRG1 TGFBR3 EPHX1 FTH1 APOE MT-ND5 BTBD3 ELAPOR1 TNFRSF1B HOPX FOXL2 RALYL SDK2 PNCK AHNAK ADGRL2 MT3 MGST1 MT-ND2 DMD HS3ST1 DNAJB1 IFI27 MT-ND3 MT-ATP8 CARMIL1 SLC16A1 BTG1 NXPH4 CYP19A1 CRYM ETNK2 ISYNA1 GATM ZBTB20 CCBE1 SCPEP1 TMEM65 SAT1 MIMS2 FHIT DSEL KITLG PROCR THSD7A MAF ACSM3 B2M DPYSL3 MAP1LC3A BCAT2 RNASE1 PCDH15 DDX24 REXO2 GREB1

Column: pnas.2615939123.sd01.xlsx-SP_Score_weights-Human
Genes (60): RPL12 AKAP12 ELK1 CHCHD10 EMILIN1 KCTD8 DNAJB1 SPARCL1 NPM1 CXCL12 SNAI2 NRK VCAN PCDH18 HSPB6 DLC1 COL6A3 INPP4B RPL36A DCN COL1A1 MFAP4 ZEB2 RPS3 LGALS1 COL6A1 ATRNL1 HSPA1A DLK1 PCOLCE RPS7 PRKG1 COL1A2 JUNB SERPINE2 TCF21 PLCB1 TSHZ2 RPS2 NRG1 NPW RPL26 ROBO2 EGFR RPS8 RNASE1 STAR VIM RPL32 NKAIN4 ISLR P3H2 C7 RPL10 RPL24 PDGFRA COL14A1 PPP1R14A OSBPL1A COL6A2
